Gene lists read by software from the paper's tables and supplementary files (Rummagene). Names were converted to human gene symbols, whatever the organism studied; row order is not kept.

Genes (6): ROS1, ALK, MET, EGFR, RET, ERBB2
Column: 12885_2025_14770_MOESM1_ESM.docx-0-2

Genes (8): RET, ROS1, BRAF, EGFR, MET, ERBB2, KRAS, ALK
Column: 12885_2025_14770_MOESM2_ESM.xlsx-Sheet1-Unnamed_18

Paper: PMC12512683
